Source: Rummagene, which extracts columns of genes from supplementary tables. Genes are given as human symbols even where the study used another organism, and not in the table's order.

Genes (11): CCR7 CD14 CD19 CD24 CD33 CD38 CD4 CD8A FOXP3 FUT4 NCAM1
Column: CAM4-11-3437-s001.docx-1-Markers
Caption: Coulter and results were analyzed using Flow Jo software. Antibodies used are detailed in **Table S2**  Figure S1 Figure S2 Figure S3 Figure S4 Figure S5 Figure S6 Table S1 Table S2  Click here for additional data file

Paper: PMC9487869
